Source: Rummagene, which extracts columns of genes from supplementary tables. Genes are given as human symbols even where the study used another organism, and not in the table's order.

Genes (6): ABL1, EGFR, ERBB2, JAK2, RET, ZHX2
Column: esmoopen-2017-000158.nxml--Target_s
Caption: drugs that were available for possible use as per specific ATIs are listed in **table 1**  Drugs matched to biomarkers in the first phase of the MetAction studyEGFRALK, METERBB2KIT, BCR-ABL, PDGFRBCR-ABL, SRCBCR-ABLRAFPDGFR, VEGFR, KITJAK2RET

Paper: PMC5519811
